Paper: PMC6863034
Gene lists read by software from the paper's tables and supplementary files (Rummagene). Names were converted to human gene symbols, whatever the organism studied; row order is not kept.

Column: medscimonit-25-8403.nxml--Gene
Caption: (Thermo Fisher Scientific, Waltham, MA, USA) [13,14]. The primer sequences used are shown in **Table 1**  The primers used in this studySTAT3CD44ITGAMCCL2TIMP1MYCTHBS1IGF1SOCS3CD14GAPDH
Genes (11): TIMP1, IGF1, CD44, THBS1, MYC, CD14, SOCS3, ITGAM, STAT3, GAPDH, CCL2
